Paper: PMC4630939
Gene lists read by software from the paper's tables and supplementary files (Rummagene). Names were converted to human gene symbols, whatever the organism studied; row order is not kept.

Column: 12881_2015_Article_190.nxml--Unnamed_0
Genes (11): ADCY9 APPL2 GLS HSPB1 INSR KIF13A NCALD NTS PDK1 PPP1R12B PRR5L
